Paper: PMC8045762
Gene lists read by software from the paper's tables and supplementary files (Rummagene). Names were converted to human gene symbols, whatever the organism studied; row order is not kept.

Column: Table_3.xlsx-Sheet1-Gene
Caption: OS or DFS than the two single pathways considered independently ( Figure 4A ; **Supplementary Table 3**)  Click here for additional data file
Genes (5): ARID1A, CREBBP, ERCC5, TET2, CHEK2
